Paper: PMC8897444
Source: Rummagene, which extracts columns of genes from supplementary tables. Genes are given as human symbols even where the study used another organism, and not in the table's order.

Column: 41467_2022_28841_MOESM3_ESM.xlsx-Supplementary_Data_2-GeneName; 41467_2022_28841_MOESM3_ESM.xlsx-Supplementary_Data_8-gene_name_hg38
Caption: of RNA-DNA mismatches (strand-insensitive, i.e., A-to-C includes also T-to-G, etc.) following an alignment of 9**1**  Datasets 1-16
Genes (745): ABCA3, ABHD14A-ACY1, ABI3BP, ABL1, ACAD10, ACAN, ACKR1, ACRBP, ACTN4, ACTR1B, ADAM29, ADAM33, ADAMTS1, ADAMTS10, ADAMTSL4, ADCY4, ADCY9, ADGRA2, ADGRE2, ADGRG3, ADGRL1, ADO, ADPGK, AEBP1, AFDN, AFMID, AHCTF1, AHNAK2, AKAP6, AKNA, ALPK3, AMDHD2, AMH, AMIGO3, ANKLE1, ANKLE2, AP5B1, APC2, ARAP1, ARGLU1, ARHGAP17, ARHGAP22, ARHGAP23, ARHGAP30, ARHGAP39, ARHGEF1, ARHGEF4, ARID3B, ARL6IP4, ARMC5, ARMCX2, ARMCX3, ARPC4-TTLL3, ARSD, ASH1L, ASIC1, ASIC4, ASNS, ASPSCR1, ATAD3B, ATG2A, ATG9B, ATP6V1G2, ATXN2L, AZIN1, B4GALNT3, BABAM1, BACE1, BCAR1, BEST1, BLCAP, BPNT1, BRAT1, BRD3, BRINP2, BSG, BTNL9, C1QL1, C1RL, C2CD4D, C2orf81, CACNA1B, CACNA1D, CACNA1G, CACNG8, CADPS, CAMTA2, CAPN10, CARD19, CARMIL3, CARNS1, CASKIN2, CBLL1, CBLN3, CBR4, CBX7, CBX8, CCDC120, CCDC15, CCDC24, CCDC71L, CCDC9B, CCM2, CCNI, CCNK, CCR3, CCRL2, CD164L2, CD6, CDH22, CDK13, CFAP410, CHL1, CHRDL2, CIC, CINP, CIROZ, CLCNKA, CLDN9, CLIP3, CNNM1, CNPY3, COG3, COL11A2, COL4A1, COL4A5, COL8A2, COL9A1, COPA, CPSF6, CRB2, CRELD1, CRIM1, CRKL, CROCC, CRYBG2, CSF2RB, CSHL1, CSPG4, CSRNP1, CTBP2, CTDNEP1, CTIF, CUX1, CWF19L1, CX3CL1, CYBB, CYBC1, CYFIP2, CYP46A1, CYP4V2, DACT3, DAZAP1, DBNDD2, DCAF16, DCHS1, DCHS2, DDN, DEAF1, DENND4B, DENR, DEPP1, DERL3, DGKD, DGKZ, DISP1, DLG4, DLG5, DMPK, DMWD, DNAAF1, DNAI1, DNASE2, DNM2, DNTTIP1, DPH2, DPH5, DPP3, DROSHA, DTYMK, DUOXA1, DUT, ECHDC2, EGFL7, EHBP1L1, EIF4G3, ELF4, ELFN2, ELP2, EMILIN2, ENTPD8, ENTREP2, EPHA10, EPN1, EPS15L1, EPS8L2, ERF, ESAM, ESPL1, ESPN, ESRRA, ESYT2, EXD3, EXOC3L1, EZHIP, FAM131C, FAM167B, FAM193B, FAM219A, FAM53C, FBF1, FBH1, FBXL5, FBXL6, FBXO24, FBXO44, FCHO1, FDPS, FERMT3, FGFRL1, FLNA, FLNB, FMNL1, FN1, FOXD2, FOXF1, FOXL2NB, FOXP4, FPGS, FPR1, FRAT1, FRAT2, FUT7, FXYD5, G6PC3, GABRA3, GAGE2A, GATD1, GIPC1, GK, GLI1, GLIS1, GLUD2, GNAI2, GNB1, GNLY, GOLGA3, GOLGA6L6, GORASP1, GPATCH8, GPBAR1, GPC1, GPIHBP1, GPN2, GPRIN2, GRAMD1A, GRAP, GRIA2, GRIA3, GRIA4, GRIK1, GRIK2, GRM4, GSTM5, GTF2H4, GUK1, GYG2, GYS1, H2AC1, H2AC20, H2AC21, HAPLN3, HBE1, HDAC10, HDAC5, HDAC6, HECW1, HES4, HES6, HEXD, HIC1, HIVEP1, HMGXB3, HOMER3, HOXA10, HSD17B6, HSPA1L, HTR2C, HYAL2, ICAM1, IDS, IFFO1, IFI30, IFT172, IGFBP7, IGSF9B, IL27, IL4R, INPP4A, IQSEC3, IRAK1, IRF2BP2, IRGQ, IRS4, ISCU, ISG15, ISG20, ITGAX, IVL, IWS1, JADE1, JAKMIP3, JPH4, KANK3, KCNA1, KCNH2, KCNH3, KCTD11, KDM4B, KDM5C, KDM6B, KIF12, KL, KLC4, KLHL30, KRABD3, KRT6C, KRT7, LAMB2, LAT, LCLAT1, LCN12, LEMD2, LGALS9, LILRB1, LIMD1, LLGL2, LMBR1L, LMNA, LMTK3, LONP1, LPIN3, LRP10, LRP4, LRRC10B, LRRC74B, LTBP3, LTBP4, LZTS2, MAGEL2, MAN2B1, MAP3K10, MAPK8IP1, MAPKAP1, MARVELD1, MAST2, MAST3, MATCAP1, MAVS, MBD6, MCL1, MED22, MEF2D, METTL25B, METTL6, MEX3C, MGAM, MICAL1, MICALL2, MIGA2, MIIP, MLLT6, MMACHC, MMP15, MMP24, MMP9, MOG, MOGS, MRM1, MSH5, MSRA, MTMR3, MUCL3, MYBBP1A, MYD88, MYL3, MYO15A, MYO19, NAALADL1, NACAD, NADK, NAE1, NAGLU, NAPRT, NAT14, NAT9, NBPF11, NCDN, NCOA4, NCSTN, NEIL1, NELFE, NES, NFATC4, NFIC, NFKB2, NKD2, NLGN2, NLK, NLRP3, NMI, NOTCH2, NOTCH3, NOTCH4, NOVA1, NOXA1, NPEPPS, NPIPB5, NSMF, NTM, NUDT7, NUMB, NUP214, NYNRIN, OGG1, ORAI3, ORC5, OSBPL1A, OSGEP, OSR2, OXER1, OXSR1, P2RX6, PADI2, PAFAH1B2, PARP10, PATZ1, PCCA, PDCD2, PDCD7, PDE4A, PDLIM2, PEAR1, PELP1, PEX14, PGLS, PGLYRP1, PGR, PHETA2, PHLPP1, PHYHIP, PI4K2A, PID1, PIGH, PIGO, PIM1, PITPNM1, PITRM1, PKD1, PKDCC, PLAGL1, PLCG2, PLCH2, PLEKHA5, PLEKHB2, PLXNB1, PLXNB3, PNMA8B, PNMT, POLA2, PPIP5K1, PPM1N, PPP1R15A, PPP1R18, PPP1R37, PRAM1, PRICKLE3, PRKCSH, PRM2, PRMT2IP, PROK2, PRR29, PRRT2, PRRT3, PRX, PSD2, PSENEN, PSME3, PTBP3, PTCRA, PTPN5, PTPRN, PTPRN2, PXN, PYGL, QPCTL, QSOX1, QSOX2, R3HDM4, RAB34, RAB5B, RALGDS, RANBP2, RBM12, RBM14, RBM48, RCCD1, REPIN1, RERE, RFWD3, RGPD3, RGPD4, RGPD8, RHBDD2, RHBDL1, RICTOR, RIPOR1, RNF222, RNF31, RNF44, RNPS1, ROM1, RSBN1L, RSKR, RTN4, RUFY3, RUNDC1, RUSC1, RUSC2, RXRA, RYR1, SALL2, SASH1, SCARF1, SCARF2, SCN1B, SCN2A, SCN7A, SCNN1D, SEC24C, SEMA4C, SEMA4D, SEMA4G, SEMA5B, SEMA6B, SEMA6C, SERPINF2, SETD1A, SEZ6, SFXN1, SH2B2, SH3BP2, SH3BP4, SH3GLB2, SHANK1, SHANK3, SIGLEC14, SIGLEC5, SIK3, SIPA1, SLAIN1, SLC12A5, SLC13A3, SLC1A5, SLC22A10, SLC23A3, SLC25A15, SLC26A11, SLC31A1, SLC35E1, SLC35E3, SLC38A10, SLC38A6, SLC45A3, SLC49A3, SLC67A1, SLC68A1, SLC8B1, SLCO2B1, SMG7, SNAPC4, SNF8, SNX11, SON, SORBS3, SOWAHA, SOX18, SOX8, SP3, SPATA2, SPATA25, SPATA7, SPEG, SPEN, SPG21, SPI1, SPINDOC, SPNS2, SPRY2, SRGAP3, SRRM3, SRRM4, ST3GAL3, ST6GALNAC4, STAT2, STING1, STK36, STK4, SULT1A1, SYNGAP1, SYNJ2, TACC2, TAF1C, TANGO6, TAOK2, TAX1BP3, TBC1D10B, TBC1D2, TBL1X, TCAP, TCEAL2, TCF3, TEKTIP1, TENT5B, TEPSIN, TGFB3, TGIF2, TGOLN2, THBS3, THEMIS2, TICAM1, TIGD5, TIPE1, TLCD3B, TLR2, TLR4, TMED5, TMEM129, TMEM145, TMEM63B, TMEM89, TNFAIP3, TNFRSF14, TNRC6C, TNXB, TOB2, TOR1B, TP53I13, TPGS1, TRERF1, TREX2, TRIM41, TRIM46, TRIM55, TRIM65, TRIM66, TRO, TRPM2, TRPV6, TSC2, TTBK1, TTC13, TTC7A, TTLL3, TTLL6, TUBB4B, TUBGCP6, TUT1, TYSND1, UBAP1, UBE2D2, UBXN2A, UNC5B, UNC5CL, UNC80, UQCC5, UQCRHL, USP31, USP5, VARS1, VEZF1, VN1R1, VNN2, VPS13D, VPS18, VSIG10L, VWA3A, VWA5B1, VWF, WAS, WASHC1, WBP2, WDFY4, WDR35, WDR6, WFIKKN1, WFS1, WIZ, WNK2, WT1, XKR6, YARS1, ZBTB7B, ZDHHC16, ZDHHC8, ZEB1, ZFAND2B, ZFPM1, ZFR, ZIC1, ZNF154, ZNF219, ZNF235, ZNF263, ZNF3, ZNF316, ZNF358, ZNF362, ZNF382, ZNF394, ZNF397, ZNF500, ZNF503, ZNF516, ZNF526, ZNF551, ZNF552, ZNF582, ZNF586, ZNF587, ZNF607, ZNF628, ZNF641, ZNF672, ZNF704, ZNF717, ZNF77, ZNF772, ZNF780B, ZNF784, ZNF787, ZNF814, ZNF865, ZNF891, ZSWIM6

Column: 41467_2022_28841_MOESM3_ESM.xlsx-Supplementary_Data_3-Unnamed_2
Caption: of RNA-DNA mismatches (strand-insensitive, i.e., A-to-C includes also T-to-G, etc.) following an alignment of 9**1**  Datasets 1-16
Genes (895): A1BG, ABCA3, ABHD14A, ABHD14A-ACY1, ABI3BP, ABL1, ACAD10, ACAN, ACAP1, ACKR1, ACRBP, ACSM1, ACTN4, ACTR1B, ADAM21, ADAM29, ADAM33, ADAMTS1, ADAMTS10, ADAMTSL4, ADCY4, ADCY9, ADGRA2, ADGRE2, ADGRG3, ADGRL1, ADO, ADPGK, AEBP1, AFDN, AFMID, AHCTF1, AKAP6, ALG9, ALPK3, ALX3, AMDHD2, AMH, AMIGO3, AMY1B, ANKLE1, ANKLE2, AP1G2, AP5B1, AP5Z1, APC2, ARAP1, ARGLU1, ARHGAP17, ARHGAP22, ARHGAP23, ARHGAP30, ARHGAP39, ARHGEF1, ARHGEF4, ARID3B, ARL6IP4, ARMC5, ARMCX2, ARMCX3, ARPC4-TTLL3, ARSD, ARSL, ASB16, ASH1L, ASIC1, ASIC4, ASNS, ASPDH, ASPSCR1, ATAD3B, ATG2A, ATG9B, ATP6V1G2, ATXN2L, AZIN1, B4GALNT3, BABAM1, BACE1, BAIAP2L2, BCAR1, BEST1, BLCAP, BPNT1, BRAT1, BRD3, BRINP2, BSG, BTBD2, BTNL9, C1QL1, C1RL, C1orf167, C22orf23, C2CD4D, C2orf81, CACNG8, CADPS, CALHM2, CAMTA2, CAPN10, CARD19, CARMIL3, CARNS1, CASKIN2, CBFA2T3, CBLL1, CBLN3, CBR4, CBX7, CBX8, CCAR2, CCDC120, CCDC15, CCDC24, CCDC70, CCDC71L, CCDC78, CCDC88B, CCDC9B, CCM2, CCNI, CCNK, CCR3, CCRL2, CD164L2, CD6, CDH22, CDK13, CDKL1, CELSR1, CEMP1, CFAP410, CFAP65, CHAD, CHL1, CHRDL2, CIC, CIDEB, CINP, CIROZ, CLCNKA, CLDN18, CLDN6, CLDN9, CLDND2, CLEC18B, CLIP3, CNNM1, CNPY3, COG3, COL11A2, COL4A1, COL4A5, COL8A2, COL9A1, COPA, CPSF6, CRB2, CRELD1, CRIM1, CRKL, CROCC, CRYBG2, CSF2RB, CSHL1, CSPG4, CSRNP1, CSTPP1, CTBP2, CTDNEP1, CTIF, CUX1, CWF19L1, CX3CL1, CYBB, CYBC1, CYFIP2, CYP46A1, CYP4V2, DACT3, DAZAP1, DBNDD2, DCAF16, DCHS1, DCHS2, DDN, DEAF1, DENND4B, DENR, DEPP1, DERL3, DGKD, DGKZ, DISP1, DISP2, DKK4, DLG4, DLG5, DMAC2L, DMPK, DMWD, DNM2, DNTTIP1, DPH2, DPH5, DPP3, DRC2, DROSHA, DTYMK, DUOX1, DUOXA1, DUOXA2, DUT, ECHDC2, EGFL7, EHBP1L1, EIF4G3, ELF4, ELFN2, ELN, ELP2, ELP4, EMILIN2, EML4, ENKD1, ENTPD8, ENTREP2, EPHA10, EPN1, EPS15L1, EPS8L2, ERF, ESAM, ESPL1, ESPN, ESRRA, ESYT2, EXD3, EXOC3L1, EZHIP, FAM131C, FAM151A, FAM167B, FAM184B, FAM193B, FAM219A, FAM53C, FBF1, FBH1, FBXL5, FBXL6, FBXO24, FBXO44, FCHO1, FCN2, FDPS, FERMT3, FGFRL1, FIGNL2, FKBP9, FLNB, FMNL1, FMO5, FN1, FOXD2, FOXF1, FOXL2NB, FOXP4, FPGS, FPR1, FRAT1, FRAT2, FUT7, FXYD5, G6PC3, GABRA3, GAGE2A, GAL3ST3, GAPDHS, GATD1, GCHFR, GIPC1, GIT1, GK, GLI1, GLIS1, GLS2, GLUD2, GLYCTK, GNB1, GNLY, GOLGA3, GOLGA6L6, GORASP1, GPATCH8, GPBAR1, GPC1, GPIHBP1, GPN2, GPR17, GPRC5D, GPRIN2, GRAMD1A, GRAP, GRIA2, GRIA3, GRIA4, GRIK1, GRIK2, GRM4, GRTP1, GSTM5, GTF2H4, GUK1, GYG2, GYS1, H2AC1, H2AC20, H2AC21, HAPLN3, HBE1, HCFC1, HDAC10, HDAC5, HDAC6, HECW1, HES4, HES6, HEXD, HIC1, HIVEP1, HMGXB3, HNRNPD, HOMER3, HOXA10, HSD17B6, HSPA1A, HSPA1L, HTR1B, HTR2C, HYAL2, ICAM1, ICAM2, IDS, IFFO1, IFI30, IFT172, IGFBP7, IGFL4, IGSF9B, IL21R, IL27, IL4R, INPP4A, IQSEC3, IRAK1, IRF2BP2, IRGQ, IRS4, ISCU, ISG15, ISG20, ITGAX, IVL, IWS1, JADE1, JAKMIP3, JPH4, KANK3, KCNH2, KCNH3, KCTD11, KDM4B, KDM5C, KDM6B, KIF12, KL, KLC4, KLHL30, KRABD3, KRT1, KRT10, KRT20, KRT6C, KRT7, L3MBTL2, LAMB2, LAT, LBX2, LCLAT1, LCN12, LEMD2, LGALS9, LILRB1, LIMD1, LLGL2, LMBR1L, LMNTD2, LMTK3, LONP1, LOXL2, LPIN3, LRP10, LRP4, LRRC10B, LRRC74B, LRRK1, LTBP3, LTBP4, LZTS2, MADCAM1, MAFB, MAGEL2, MAN2B1, MAP3K10, MAPK8IP1, MAPKAP1, MARVELD1, MAST2, MAST3, MATCAP1, MAVS, MBD6, MCL1, MDC1, MED22, MEF2D, METTL6, MEX3C, MGAM, MIB2, MICAL1, MICALL2, MIGA2, MIIP, MLLT6, MMACHC, MMEL1, MMP15, MMP24, MMP9, MOG, MOGS, MRM1, MSH5, MSRA, MTMR3, MUC21, MUC4, MUCL3, MXRA8, MYBBP1A, MYD88, MYL3, MYO15A, MYO19, MYO7B, NBPF11, NBPF9, NCDN, NCOA4, NCSTN, NEFH, NEIL1, NELFE, NES, NFATC4, NFIC, NFKB2, NKD2, NLGN2, NLK, NLRP3, NMI, NOTCH2, NOTCH3, NOTCH4, NOVA1, NOXA1, NPEPPS, NPIPA5, NPIPB5, NSMF, NTM, NUB1, NUDT7, NUMB, NUP214, NYNRIN, OBSCN, OGG1, ORAI3, ORC5, OSBPL1A, OSCAR, OSGEP, OSR2, OXER1, OXSR1, P2RX6, PADI2, PAFAH1B2, PARP10, PARP15, PATZ1, PCCA, PDCD2, PDCD7, PDE4A, PDLIM2, PEAR1, PEG3, PELP1, PER2, PERM1, PEX14, PEX6, PGLS, PGLYRP1, PGR, PHETA2, PHLPP1, PHYHIP, PI4K2A, PID1, PIGH, PIGO, PIM1, PITPNM1, PITRM1, PKD1, PKDCC, PLAGL1, PLCG2, PLCH2, PLEKHA5, PLEKHB2, PLXNB1, PLXNB3, PNMA8B, PNMT, POLA2, POLR2A, POTEB3, POTEC, PPIP5K1, PPM1N, PPP1R10, PPP1R15A, PPP1R18, PPP1R37, PRAM1, PRG4, PRICKLE3, PRKCSH, PRM2, PRMT2IP, PROK2, PRPF40B, PRR29, PRRT2, PRRT3, PRX, PSD2, PSD4, PSENEN, PSME3, PTBP3, PTCRA, PTPN5, PTPRN, PTPRN2, PVRIG, PXN, PYGL, QPCTL, QSOX1, QSOX2, R3HDM4, RAB5B, RALGDS, RANBP2, RBM12, RBM14, RBM48, RBM4B, RBP3, RCCD1, REPIN1, RERE, RFWD3, RGL4, RGPD3, RGPD4, RGPD8, RGS4, RHBDD2, RHBDL1, RICTOR, RIPOR1, RNF222, RNF224, RNF31, RNF44, RNPS1, ROM1, RPP38, RSBN1L, RSKR, RTN4, RUFY3, RUNDC1, RUSC1, RUSC2, RXRA, RYR1, SALL2, SASH1, SCARF1, SCARF2, SCN1B, SCN2A, SCN3A, SCN7A, SCNN1A, SCNN1D, SEC24C, SEMA4C, SEMA4D, SEMA4G, SEMA5B, SEMA6B, SEMA6C, SERPINF2, SETD1A, SEZ6, SFXN1, SH2B2, SH2D3A, SH3BP2, SH3BP4, SH3GLB2, SHANK1, SHANK3, SIGLEC14, SIGLEC5, SIK3, SIPA1, SLAIN1, SLC12A5, SLC13A3, SLC15A3, SLC1A5, SLC22A10, SLC23A3, SLC25A15, SLC26A11, SLC31A1, SLC35E1, SLC35E3, SLC38A10, SLC38A6, SLC45A3, SLC49A3, SLC51A, SLC67A1, SLC68A1, SLC8B1, SLC9A3, SLCO2B1, SLFNL1, SMG1, SMG7, SNF8, SNX11, SON, SORBS3, SOWAHA, SOX18, SOX8, SP3, SPATA2, SPATA25, SPATA7, SPDYE3, SPEG, SPEN, SPG11, SPG21, SPI1, SPINDOC, SPNS2, SPRY2, SPSB3, SPTBN5, SRGAP3, SRRM3, SRRM4, SRRM5, ST3GAL3, STAG3, STAT2, STING1, STK36, STK4, STPG3, SULT1A1, SYNGAP1, SYNJ2, TACC2, TAF15, TAF1C, TANGO6, TAOK2, TAX1BP3, TBC1D10B, TBC1D2, TBL1X, TCAP, TCEAL2, TCEAL5, TCF3, TEKTIP1, TENT5B, TEPSIN, TGFB3, TGIF2, TGOLN2, TH, THBS3, THEMIS2, TICAM1, TIGD5, TIPE1, TLCD3B, TLR2, TLR4, TMED5, TMEM129, TMEM145, TMEM184A, TMEM63B, TMEM89, TNFAIP3, TNFRSF14, TNK1, TNRC6C, TNXB, TOB2, TOR1A, TOR1B, TP53I13, TPGS1, TRAP1, TREML4, TRERF1, TREX2, TRIM41, TRIM46, TRIM55, TRIM65, TRIM66, TRO, TRPM2, TRPV6, TSC2, TTBK1, TTC13, TTC7A, TTLL3, TTLL6, TUBB2A, TUBB4B, TUBGCP4, TUBGCP6, TUT1, TYSND1, UBAP1, UBE2D2, UBXN2A, UNC5B, UNC5CL, UNC80, UQCC5, UQCRHL, USP31, USP5, VARS1, VEZF1, VN1R1, VNN2, VPS13D, VPS18, VPS4A, VSIG10L, VSTM2B, VWA3A, VWA5B1, VWF, WAS, WASHC1, WBP2, WDFY4, WDR35, WDR6, WFIKKN1, WFS1, WIZ, WNK2, WT1, XKR6, XRCC3, YARS1, ZACN, ZBED8L, ZBTB7B, ZC3HAV1L, ZDHHC16, ZDHHC8, ZEB1, ZFAND2B, ZFHX2, ZFPM1, ZFR, ZIC1, ZIC4, ZNF101, ZNF12, ZNF132, ZNF135, ZNF140, ZNF154, ZNF181, ZNF20, ZNF219, ZNF227, ZNF233, ZNF235, ZNF263, ZNF274, ZNF3, ZNF30, ZNF316, ZNF345, ZNF350, ZNF358, ZNF362, ZNF382, ZNF394, ZNF397, ZNF404, ZNF446, ZNF461, ZNF500, ZNF503, ZNF510, ZNF516, ZNF517, ZNF526, ZNF546, ZNF551, ZNF552, ZNF57, ZNF582, ZNF584, ZNF586, ZNF587, ZNF607, ZNF613, ZNF628, ZNF641, ZNF672, ZNF674, ZNF7, ZNF704, ZNF717, ZNF732, ZNF749, ZNF768, ZNF77, ZNF772, ZNF780B, ZNF784, ZNF787, ZNF789, ZNF814, ZNF816, ZNF865, ZNF891, ZNG1F, ZSCAN21, ZSCAN30, ZSWIM1, ZSWIM6

Column: 41467_2022_28841_MOESM3_ESM.xlsx-Supplementary_Data_6-GeneName
Caption: of RNA-DNA mismatches (strand-insensitive, i.e., A-to-C includes also T-to-G, etc.) following an alignment of 9**1**  Datasets 1-16
Genes (236): ADAM29, ADAM33, ADAMTS1, ADO, AHCTF1, AMDHD2, ARGLU1, ARHGAP17, ARHGAP30, ARMCX2, ARMCX3, ASNS, ATG2A, ATXN2L, AZIN1, BLCAP, BPNT1, BRINP2, C1QL1, CACNA1D, CACNA1G, CACNG8, CADPS, CAMTA2, CAPN10, CASKIN2, CBLL1, CBR4, CCDC15, CCDC71L, CCM2, CCNI, CD164L2, CDK13, CIC, CINP, CLDN9, CNNM1, COG3, COL4A1, COPA, CPSF6, CRIM1, CRKL, CSPG4, CTBP2, CTIF, CWF19L1, CX3CL1, CYBC1, CYFIP2, CYP46A1, DACT3, DAZAP1, DEAF1, DERL3, DGKZ, DMWD, DNASE2, DNM2, DPH2, DPP3, ECHDC2, ELF4, EPS15L1, ERF, ESAM, ESPN, ESRRA, FAM193B, FAM219A, FBXO24, FBXO44, FGFRL1, FLNA, FLNB, FN1, FOXF1, FRAT2, FXYD5, GABRA3, GLI1, GNAI2, GOLGA3, GPATCH8, GPBAR1, GPN2, GRAMD1A, GRIA2, GRIA3, GRIA4, GRIK1, GRIK2, GRM4, GUK1, H2AC20, H2AC21, HDAC6, HECW1, HEXD, HIC1, HOMER3, HSPA1L, HTR2C, IFI30, IFT172, IGFBP7, IL27, JADE1, KANK3, KCNA1, KCTD11, KDM4B, KDM5C, KLC4, KLHL30, LAMB2, LEMD2, LGALS9, LLGL2, LZTS2, MARVELD1, MAST3, MEF2D, METTL25B, MICALL2, MIIP, MLLT6, MMACHC, NACAD, NAT9, NCDN, NCSTN, NEIL1, NES, NLK, NOVA1, NUMB, NUP214, OXSR1, PAFAH1B2, PARP10, PATZ1, PCCA, PDCD7, PDLIM2, PEAR1, PELP1, PEX14, PHYHIP, PI4K2A, PIM1, PITPNM1, PKD1, PLCG2, PLCH2, PNMA8B, PPP1R18, PRKCSH, PTBP3, PYGL, QSOX2, R3HDM4, REPIN1, RNF44, RTN4, RUFY3, RUNDC1, RXRA, SCARF1, SCARF2, SEC24C, SEMA6B, SETD1A, SH3BP2, SH3GLB2, SLC35E1, SLC35E3, SLC38A10, SLC67A1, SNF8, SNX11, SON, SORBS3, SOX8, SP3, SPATA2, SPEG, SPEN, SPNS2, STAT2, SULT1A1, SYNJ2, TAF1C, TAOK2, TAX1BP3, TCAP, TCF3, TEPSIN, THEMIS2, TIGD5, TIPE1, TMEM129, TMEM63B, TNFAIP3, TNFRSF14, TNRC6C, TOR1B, TPGS1, TRIM65, TRO, TTC13, TUBB4B, UBAP1, UBE2D2, UNC5B, UNC80, UQCC5, VEZF1, VPS13D, WDR6, XKR6, YARS1, ZFAND2B, ZFR, ZNF219, ZNF235, ZNF263, ZNF316, ZNF362, ZNF394, ZNF397, ZNF516, ZNF582, ZNF704, ZNF784

Column: 41467_2022_28841_MOESM3_ESM.xlsx-Supplementary_Data_7-GeneName
Caption: of RNA-DNA mismatches (strand-insensitive, i.e., A-to-C includes also T-to-G, etc.) following an alignment of 9**1**  Datasets 1-16
Genes (42): AZIN1, BLCAP, C1QL1, CADPS, CCNI, CDK13, COG3, COPA, CPSF6, CYFIP2, DNM2, FLNA, FLNB, FN1, FXYD5, GABRA3, GRIA2, GRIA3, GRIA4, IGFBP7, JADE1, KCNA1, LEMD2, MARVELD1, MEF2D, NCSTN, NEIL1, NUP214, PDCD7, SEC24C, SON, SP3, TMEM63B, TNFRSF14, TOR1B, UBAP1, UNC80, VEZF1, XKR6, ZFR, ZNF397, ZNF704

Column: 41467_2022_28841_MOESM3_ESM.xlsx-Supplementary_Data_9-gene_name_hg38
Caption: of RNA-DNA mismatches (strand-insensitive, i.e., A-to-C includes also T-to-G, etc.) following an alignment of 9**1**  Datasets 1-16
Genes (579): ABHD14A-ACY1, ABI3BP, ABL1, ACAD10, ACRBP, ACTN4, ACTR1B, ADAM29, ADAM33, ADAMTS1, ADAMTS10, ADCY4, ADCY9, ADGRA2, ADGRG3, ADO, ADPGK, AEBP1, AFDN, AFMID, AHCTF1, AHNAK2, ALPK3, AMDHD2, AMH, AMIGO3, ANKLE1, APC2, ARAP1, ARGLU1, ARHGAP17, ARHGAP22, ARHGAP23, ARHGAP30, ARHGAP39, ARHGEF1, ARHGEF4, ARID3B, ARL6IP4, ARMCX2, ARMCX3, ARPC4-TTLL3, ASH1L, ASIC1, ASIC4, ASNS, ATG2A, ATG9B, ATP6V1G2, ATXN2L, AZIN1, B4GALNT3, BABAM1, BACE1, BCAR1, BEST1, BLCAP, BPNT1, BRAT1, BRINP2, BSG, BTNL9, C1QL1, C1RL, C2CD4D, CACNA1B, CACNA1D, CACNA1G, CACNG8, CADPS, CAMTA2, CAPN10, CARD19, CARMIL3, CARNS1, CASKIN2, CBLL1, CBLN3, CBR4, CBX8, CCDC120, CCDC15, CCDC24, CCDC71L, CCDC9B, CCM2, CCNI, CCR3, CCRL2, CD164L2, CD6, CDH22, CDK13, CHL1, CIC, CINP, CIROZ, CLCNKA, CLDN9, CLIP3, CNNM1, COG3, COL11A2, COL4A1, COL4A5, COL8A2, COL9A1, COPA, CPSF6, CRB2, CRIM1, CRKL, CROCC, CSPG4, CSRNP1, CTBP2, CTDNEP1, CTIF, CWF19L1, CX3CL1, CYBB, CYBC1, CYFIP2, CYP46A1, DACT3, DAZAP1, DBNDD2, DCAF16, DCHS1, DCHS2, DEAF1, DENND4B, DENR, DERL3, DGKD, DGKZ, DISP1, DLG4, DLG5, DMWD, DNAI1, DNASE2, DNM2, DNTTIP1, DPH2, DPH5, DPP3, DROSHA, DTYMK, DUOXA1, ECHDC2, EGFL7, EHBP1L1, ELF4, ELFN2, EMILIN2, ENTPD8, ENTREP2, EPN1, EPS15L1, EPS8L2, ERF, ESAM, ESPN, ESRRA, EXD3, FAM131C, FAM167B, FAM193B, FAM219A, FAM53C, FBF1, FBXL5, FBXL6, FBXO24, FBXO44, FCHO1, FGFRL1, FLNA, FLNB, FMNL1, FN1, FOXF1, FOXL2NB, FOXP4, FPGS, FRAT1, FRAT2, FUT7, FXYD5, G6PC3, GABRA3, GATD1, GIPC1, GK, GLI1, GLIS1, GNAI2, GNB1, GOLGA3, GORASP1, GPATCH8, GPBAR1, GPIHBP1, GPN2, GPRIN2, GRAMD1A, GRAP, GRIA2, GRIA3, GRIA4, GRIK1, GRIK2, GRM4, GSTM5, GTF2H4, GUK1, H2AC20, H2AC21, HAPLN3, HBE1, HDAC5, HDAC6, HECW1, HEXD, HIC1, HIVEP1, HMGXB3, HOMER3, HSD17B6, HSPA1L, HTR2C, HYAL2, ICAM1, IDS, IFFO1, IFI30, IFT172, IGFBP7, IGSF9B, IL27, IL4R, IQSEC3, IRAK1, IRS4, ISG15, IVL, JADE1, JAKMIP3, JPH4, KANK3, KCNA1, KCNH2, KCNH3, KCTD11, KDM4B, KDM5C, KDM6B, KIF12, KL, KLC4, KLHL30, KRABD3, KRT6C, LAMB2, LAT, LCLAT1, LEMD2, LGALS9, LIMD1, LLGL2, LMBR1L, LMNA, LMTK3, LONP1, LPIN3, LRP4, LRRC10B, LRRC74B, LTBP3, LZTS2, MAGEL2, MAN2B1, MAP3K10, MAPKAP1, MARVELD1, MAST3, MATCAP1, MED22, MEF2D, METTL25B, MGAM, MICAL1, MICALL2, MIIP, MLLT6, MMACHC, MMP15, MMP24, MMP9, MOG, MOGS, MSRA, MYBBP1A, MYD88, MYO15A, MYO19, NAALADL1, NACAD, NADK, NAGLU, NAPRT, NAT14, NAT9, NCDN, NCSTN, NEIL1, NELFE, NES, NFATC4, NFKB2, NKD2, NLGN2, NLK, NLRP3, NMI, NOTCH2, NOTCH3, NOVA1, NOXA1, NSMF, NTM, NUMB, NUP214, NYNRIN, ORAI3, ORC5, OSBPL1A, OSGEP, OSR2, OXSR1, P2RX6, PAFAH1B2, PARP10, PATZ1, PCCA, PDCD2, PDCD7, PDLIM2, PEAR1, PELP1, PEX14, PGLYRP1, PGR, PHETA2, PHYHIP, PI4K2A, PIGH, PIM1, PITPNM1, PKD1, PKDCC, PLCG2, PLCH2, PLEKHA5, PLXNB1, PLXNB3, PNMA8B, PNMT, POLA2, PPIP5K1, PPM1N, PPP1R15A, PPP1R18, PPP1R37, PRAM1, PRICKLE3, PRKCSH, PRM2, PROK2, PRRT2, PRRT3, PRX, PSD2, PSME3, PTBP3, PTCRA, PTPN5, PTPRN, PXN, PYGL, QPCTL, QSOX1, QSOX2, R3HDM4, RAB34, RAB5B, RBM12, RBM14, RBM48, REPIN1, RFWD3, RHBDD2, RICTOR, RIPOR1, RNF222, RNF44, RNPS1, RSBN1L, RSKR, RTN4, RUFY3, RUNDC1, RXRA, RYR1, SALL2, SASH1, SCARF1, SCARF2, SCN2A, SCN7A, SCNN1D, SEC24C, SEMA4C, SEMA4G, SEMA6B, SEMA6C, SERPINF2, SETD1A, SH3BP2, SH3BP4, SH3GLB2, SHANK1, SHANK3, SIK3, SIPA1, SLC12A5, SLC13A3, SLC1A5, SLC22A10, SLC23A3, SLC31A1, SLC35E1, SLC35E3, SLC38A10, SLC38A6, SLC45A3, SLC49A3, SLC67A1, SLC68A1, SLCO2B1, SNAPC4, SNF8, SNX11, SON, SORBS3, SOWAHA, SOX18, SOX8, SP3, SPATA2, SPATA25, SPATA7, SPEG, SPEN, SPG21, SPI1, SPINDOC, SPNS2, SPRY2, SRGAP3, SRRM3, SRRM4, ST3GAL3, ST6GALNAC4, STAT2, STING1, STK36, STK4, SULT1A1, SYNGAP1, SYNJ2, TAF1C, TANGO6, TAOK2, TAX1BP3, TBC1D10B, TBC1D2, TCAP, TCF3, TEKTIP1, TENT5B, TEPSIN, TGFB3, THBS3, THEMIS2, TICAM1, TIGD5, TIPE1, TLR2, TMED5, TMEM129, TMEM145, TMEM63B, TMEM89, TNFAIP3, TNFRSF14, TNRC6C, TNXB, TOR1B, TP53I13, TPGS1, TRERF1, TREX2, TRIM41, TRIM46, TRIM55, TRIM65, TRIM66, TRO, TRPM2, TRPV6, TTBK1, TTC13, TTC7A, TTLL3, TUBB4B, TUBGCP6, UBAP1, UBE2D2, UBXN2A, UNC5B, UNC5CL, UNC80, UQCC5, USP5, VEZF1, VPS13D, VPS18, VSIG10L, VWA3A, VWA5B1, VWF, WAS, WDR35, WDR6, WFIKKN1, WFS1, WIZ, WNK2, WT1, XKR6, YARS1, ZDHHC8, ZFAND2B, ZFPM1, ZFR, ZIC1, ZNF219, ZNF235, ZNF263, ZNF3, ZNF316, ZNF358, ZNF362, ZNF382, ZNF394, ZNF397, ZNF516, ZNF526, ZNF582, ZNF641, ZNF672, ZNF704, ZNF780B, ZNF784, ZNF787, ZNF865, ZSWIM6

Column: 41467_2022_28841_MOESM3_ESM.xlsx-Supplementary_Data_11-Unnamed_3
Caption: of RNA-DNA mismatches (strand-insensitive, i.e., A-to-C includes also T-to-G, etc.) following an alignment of 9**1**  Datasets 1-16
Genes (8): AZIN1, COG3, COPA, FLNA, FLNB, IGFBP7, NEIL1, SON

Column: 41467_2022_28841_MOESM3_ESM.xlsx-Supplementary_Data_14-GeneName
Caption: of RNA-DNA mismatches (strand-insensitive, i.e., A-to-C includes also T-to-G, etc.) following an alignment of 9**1**  Datasets 1-16
Genes (18): AHNAK2, AKNA, GAGE2A, GLUD2, GOLGA6L6, HES6, MYL3, NADK, NBPF11, NOTCH2, NPIPB5, RGPD3, RGPD4, RGPD8, SEMA5B, TAF1C, WASHC1, ZNF587
